Paper: PMC4754746 (part 4 of 4)
Gene lists read by software from the paper's tables and supplementary files (Rummagene). Names were converted to human gene symbols, whatever the organism studied; row order is not kept.

Column: srep21181-s6.xls-Male_biased-Unnamed_8
Caption: Supplementary Dataset 5
Genes (351): A1BG, ABHD17A, ABHD8, ADAP1, ADRM1, AIF1, AKT1S1, ALKBH7, ANKRD9, ANTKMT, AP2S1, APOC1, APOC2, APOE, ARHGDIB, ARL6IP4, ASPDH, ATP5MF, ATP6V0C, ATP6V1F, AURKAIP1, B4GALNT4, BBC3, BCAM, BCAN, BCL7C, BLVRB, BRICD5, BSG, BST2, C11orf96, C19orf25, C19orf53, C19orf81, C1QA, C1QC, C1QL1, C1QTNF4, C3AR1, CCDC106, CCDC107, CCDC124, CCDC142, CCDC85B, CCN1, CD14, CD37, CD63, CD68, CD74, CDC34, CDK2AP2, CEBPB, CENPX, CH25H, CHCHD10, CHLSN, CHST8, CIMAP1B, CITED4, CKB, CLDN3, CLDN5, CLEC11A, CLEC3B, CLPP, COX6A1, COX6A2, COX7A1, CRIP2, CSF1R, CYBA, DDX3Y, DLL3, DNPH1, DPM3, DRAP1, DUS3L, EDF1, EEF1D, EEF1G, EFHD2, EGR1, EIF1AY, EIF3G, EIF5A, EMC10, EMC6, EMP3, ENDOG, ERF, ERH, ESPN, EVA1B, EXOSC4, F13A1, FAM174C, FAM181B, FAM3A, FAM89B, FBXL15, FBXW5, FCER1G, FKBP8, FOLR2, FOS, FOSB, FOXQ1, FSCN1, FTH1, FUT5, FXYD5, GADD45G, GADD45GIP1, GAMT, GARIN5A, GGT5, GIPC1, GMFG, GP1BB, GPR17, GPR183, GPSM3, GUK1, H1-10, HAGHL, HAMP, HCST, HES1, HES4, HEXIM2, HLA-C, HLA-DPA1, HLA-DRA, HSPB1, ICAM2, ID1, ID3, IER2, IER5L, IFI27L2, IFI6, IMMP1L, INO80B, INO80E, IRF2BP1, ISYNA1, ITGB2, JOSD2, JUN, JUNB, JUND, KCNK12, KDM5D, KLF2, LAPTM5, LENG1, LGI4, LOC730098, LRFN4, LRP3, LRRC26, LSM4, LSM7, LY96, LYVE1, LYZ, MACROD1, MAP2K2, MBD3, MCRIP1, MCRIP2, MESP1, METRN, METTL26, MID1IP1, MIF, MISP3, MRPL2, MRPL34, MRPL4, MRPL53, MRPS34, MTLN, MVD, MYDGF, MYL5, MYL6B, MYL9, MZT2A, MZT2B, NAT14, NDUFA11, NDUFA3, NDUFB4, NDUFB7, NDUFC2-KCTD14, NDUFS6, NFKBIL1, NICOL1, NKX6-2, NLGN4Y, NOP53, NOSIP, NOXO1, NPAS4, NPB, NTHL1, NUDT16L1, NUPR1, OAZ1, OLFML3, OLIG1, OLIG2, OLR1, P2RY12, PABPN1, PALM, PAM16, PCP2, PCSK1N, PEX39, PFN1, PGLS, PHLDA3, PIH1D1, PIN1, PLEKHB1, POLR2I, POLR2J, POLR2L, POMC, POP7, PPDPF, PPP1R14A, PPP1R14B, PPP1R35, PQBP1, PRDX5, PRR19, PRR7, PSMB10, PSMG3, PTMA, PYDC1, RABAC1, RARRES2, RBM42, RCOR2, REX1BD, RHBDL1, RHPN1, RIPPLY2, RNASEK, ROMO1, RPL12, RPL14, RPL18A, RPL27A, RPL35, RPL36, RPL37A, RPL38, RPL41, RPL8, RPLP1, RPP21, RPRML, RPS11, RPS2, RPS20, RPS21, RPS27, RPS4Y1, RPS9, RRAD, S100A8, SAC3D1, SCAND1, SCT, SELENOH, SH3GL1, SHISA8, SIRT6, SLC2A4RG, SLX9, SNCB, SNRPD2, SOCS1, SOD3, SOX15, SOX18, SPSB3, SUMO2, SYCE1L, TBCA, TFPT, TGFB1, TMEM121, TMEM160, TMEM259, TMSB10, TMSB4X, TMSB4Y, TMUB1, TNFSF12, TNFSF12-TNFSF13, TPGS1, TPM2, TPRN, TPT1, TRAPPC6A, TRIR, TRMT112, TSLIG3C, TSPO, TSR3, TSTD1, TTC9B, TUFM, TYROBP, UBE2M, UBL5, UBTD1, UBXN1, UCP2, UNCX, UQCC2, UQCC3, UQCRQ, USE1, USF2, USP9Y, UTY, VAMP8, VPS37D, VSTM2L, VWA1, WDR18, WFIKKN1, ZFP36L1, ZFP36L2, ZFY, ZNF358, ZNF428, ZNF444, ZNF524, ZNF579, ZNF771, ZNF787, ZNHIT2

Column: srep21181-s6.xls-Male_biased-Unnamed_28
Caption: Supplementary Dataset 5
Genes (597): A1BG, ABHD17A, ACAA2, ACADS, ACSF2, ACSL5, ADI1, ADIRF, ADORA2B, AGT, AGTRAP, AKR1C3, AKR7A2, AKR7A3, ALDH1A1, ALDH1L1, ALKBH7, ANAPC11, ANGPTL4, ANTKMT, APOC1, APOE, APRT, AQP1, AQP4, ARGLU1, ARID5A, ARSF, ASPDH, ATP5MF, ATP5MF-PTCD1, ATP5PF, ATRAID, AUP1, B2M, BAALC, BAD, BAG3, BATF2, BBOX1, BCL7C, BEST1, BLOC1S1, BLVRB, BRICD5, BST2, BTBD17, C10orf95, C11orf96, C19orf18, C19orf25, C19orf53, C1QL1, C1orf122, C1orf54, C2CD4B, C8orf90, CAMP, CAPG, CAPS, CARD19, CASTOR1, CBR3, CCDC107, CCDC142, CCDC59, CCDC85B, CCNG1, CD320, CD58, CD69, CDC42EP5, CDK2AP1, CEBPD, CENPX, CFAP68, CFD, CHCHD10, CHCHD2, CHCHD5, CHI3L1, CHKB, CHLSN, CHPT1, CIAO2A, CKMT2, CLDN10, CLDN5, CLDND2, CLEC2B, CLIC1, CLK1, CLMB, CLU, CMC4, CNN3, COA5, COMTD1, COPE, COPZ2, COX16, COX20, COX5B, COX6A1, CRYL1, CST3, CTBS, CTXN1, CXCL10, CXCL14, CXCL16, CXCL2, CYB5A, CYBA, DAD1, DBI, DCN, DCXR, DDIT4, DDX3Y, DECR1, DEFA3, DEFA4, DEPP1, DERA, DGCR6, DGCR6L, DHRS3, DHX58, DLL3, DPM3, DPP7, DYNLRB2, DYNLT1, ECI1, ECSCR, EFEMP1, EIF1AY, EIF4EBP3, ELANE, ELOB, EMC6, EMID1, ENDOU, ENHO, ENTREP1, EPHX1, EPSTI1, ERH, ETFRF1, ETNPPL, EVA1B, FABP7, FAM107A, FAM181A, FAM181B, FAU, FCGRT, FTH1, FTL, G0S2, GADD45GIP1, GALK1, GBP1, GCSH, GFAP, GGACT, GJA1, GJA4, GJB6, GLI4, GLIPR2, GMNN, GNG10, GNG11, GNG5, GNG5B, GNG8, GPR143, GPR39, GPX4, GRAMD1C, GSTP1, GUK1, H1-10, H1-2, H1-4, H2AC6, H2AC7, H2AJ, H4C3, HAGHL, HAPLN2, HBA1, HBB, HCFC1R1, HDDC3, HEBP2, HERC5, HES4, HES6, HIGD1A, HLA-A, HLA-B, HLA-DRA, HMGN2, HMGN3, HSBP1L1, HSCB, HSD17B8, HSF4, HSPA1A, HSPA1B, HSPA6, HSPB1, HSPE1, HVCN1, ICAM2, ID3, ID4, IFI16, IFI27, IFI27L2, IFI30, IFI35, IFI44, IFI44L, IFI6, IFIH1, IFIT3, IFITM1, IFITM2, IFITM3, IFT20, IGFBP7, IGFLR1, IL17RB, IL17RC, IL32, IL33, IMMP1L, IMPA2, INO80E, IRF7, IRF9, ISG15, ISOC2, IZUMO4, JOSD2, JUNB, KDM5D, KLF2, KLF4, KRT10, LAMTOR4, LDHD, LGALS3, LKAAEAR1, LOC730098, LPAR6, LRRC3B, LRRC75A, LSM2, LSM7, LTF, LYPD1, LYZ, MAD2L2, MARCHF2, MCEE, MCRIP1, MCRIP2, MDK, METRN, MGST1, MICOS13, MIF, MIF4GD, MISP3, MOSPD3, MPC1, MPG, MRPL41, MRPL43, MRPL52, MRPL53, MRPL58, MSRB1, MSX1, MT1A, MT1E, MT1F, MT1G, MT1H, MT1M, MT1X, MT2A, MT3, MTCP1, MTLN, MVB12A, MX1, MYBPC1, MYL12A, MYL3, MYL9, MYOZ1, MZT2A, MZT2B, NAA38, NANOS3, NDRG2, NDUFA13, NDUFA2, NDUFA3, NDUFAF2, NDUFB7, NDUFB9, NDUFS8, NECAP2, NENF, NICOL1, NIPSNAP2, NKAIN4, NKX6-2, NLGN4Y, NMB, NME3, NME4, NOSTRIN, NOXA1, NPIPB15, NQO1, NR2C2AP, NT5C, NUBP2, NUDCD2, NUDT16L1, NUPR1, OAS1, OASL, OST4, OXLD1, PAIP2B, PARP10, PAXX, PCBD1, PCDH11Y, PCSK1N, PDCD5, PDIA2, PET100, PEX2, PEX39, PGLS, PHF5A, PHKG1, PHPT1, PHYHD1, PINLYP, PLA2G5, PLAAT4, PLAC9, PLCD1, PLEKHA4, PLIN3, PLP2, PLSCR1, PLSCR3, PNP, POLD4, POLR1H, POLR2I, POLR2J, POLR2L, PON2, POP5, PPDPF, PPM1J, PPP1R14A, PPP1R15A, PPP1R1B, PPP1R35, PRADC1, PRDX4, PRDX6, PRR22, PRR7, PRTFDC1, PSMB10, PSMB8, PSMB9, PSME1, PTH1R, PTMA, PTTG1IP, PXDC1, RAB20, RAB31, RAB32, RAB34, RAMP1, RANGRF, RARRES2, RASL12, RBIS, RENBP, RERG, RERGL, REX1BD, RFX4, RFXANK, RGCC, RGL2, RGR, RGS20, RHBDL1, RHOC, RIDA, RLBP1, RNASE2, ROMO1, RPL10, RPL10A, RPL12, RPL13, RPL13A, RPL14, RPL18, RPL18A, RPL19, RPL22L1, RPL27A, RPL28, RPL29, RPL32, RPL35, RPL35A, RPL36, RPL37, RPL37A, RPL38, RPL39, RPL8, RPL9, RPLP1, RPLP2, RPP25L, RPS11, RPS12, RPS13, RPS14, RPS15, RPS15A, RPS16, RPS18, RPS19, RPS19BP1, RPS2, RPS20, RPS21, RPS25, RPS27, RPS27A, RPS29, RPS3, RPS4Y1, RPS6, RPS7, RPS8, RPS9, RRAD, RRAS, RSAD2, RSRP1, RTP4, S100A1, S100A10, S100A11, S100A12, S100A13, S100A16, S100A6, S100A8, S100A9, S100B, S1PR1, SAT1, SCAND1, SCRG1, SCRN2, SDC2, SDCBP2, SDHD, SDS, SELENOK, SELENOM, SEPTIN1, SERF2, SERPINA3, SERPINB6, SERPINH1, SF3B6, SFXN4, SIGIRR, SKA2, SLC25A33, SLC25A48, SLC44A3, SMDT1, SMIM20, SMIM26, SMIM30, SNAPIN, SNORC, SNRPG, SNTA1, SOCS1, SOD3, SOX2, SPMIP6, SPX, SRGN, SRI, STOM, SULT1C4, SYCP3, SYNJ2BP-COX16, TAF1D, TAGLN2, TAP1, TATDN1, TAX1BP3, TFPT, TGFB3, TIMP1, TLCD1, TM4SF1, TMA7, TMBIM4, TMED1, TMEM100, TMEM134, TMEM160, TMEM176A, TMEM176B, TMEM219, TMEM223, TMEM256, TMPRSS5, TMSB4X, TMSB4Y, TMT1A, TNFSF12, TNFSF12-TNFSF13, TNFSF13, TP53I13, TPD52L1, TPM2, TPRKB, TRAF4, TRAPPC5, TRIM21, TRIR, TSC22D4, TSPO, TST, TTC38, TYMP, TZMP1, UBE2L6, UBL5, UBTD1, UQCC2, UQCR11, USE1, USP9Y, UTY, UXT, VAMP5, VAMP8, VASP, VEGFB, VSIR, WBP1, WSB1, XAF1, YBEY, YBX1, YJU2B, ZFP36, ZFY, ZMAT5, ZNF524, ZNF688, ZNF90, ZNHIT1

Column: srep21181-s6.xls-Male_biased-Unnamed_32
Caption: Supplementary Dataset 5
Genes (335): ABHD17A, ACOT1, AGTRAP, ALDH1A1, ALKBH7, ANAPC11, ANTKMT, APOC1, APOE, AQP4, ARHGDIB, ARHGDIG, ARL6IP4, ASPDH, ASPHD1, ATP5F1D, ATP5ME, ATP5MF, ATP5MK, AURKAIP1, B2M, B4GALT2, BAALC, BAD, BCL2A1, BCL7C, BSG, BST2, BTBD17, C12orf57, C18orf32, C19orf25, C19orf53, C1QA, C1QC, C1QL1, C1orf54, CAPG, CCDC85B, CCL19, CCL2, CD63, CDK2AP1, CENPX, CHLSN, CHPT1, CLDN5, CLEC11A, CLIC1, CLMB, CLPP, COPE, COPS9, COTL1, COX4I1, COX5B, COX6A1, COXFA4, CTXN1, CYBA, DAD1, DBI, DCN, DDX3Y, DEFA3, DNPH1, DPM3, DPP7, DRAP1, DSE, ECI1, EEF1B2, EEF1G, EIF1AY, ELOB, EMC6, EMID1, ENHO, ETFB, ETFRF1, EVA1B, FABP7, FAM89B, FAU, FCER1G, FCGRT, FIS1, FPR1, FTL, FUOM, FUT5, GADD45GIP1, GATM, GIPC1, GMFG, GNG10, GNG12, GNG5, GNG5B, GP1BB, GPR183, GPR34, GPR39, GPX4, GSTP1, GUK1, H1-10, HAMP, HBA1, HBB, HEBP2, HES4, HES6, HLA-C, HLA-DRA, HSD11B1L, HSDL2, HSPA1A, HSPA1B, HSPB1, ID3, IFI27L2, IFI30, IFI44, IGFBP7, IL33, INO80B, ITM2C, KDM5D, LAPTM4A, LAPTM5, LGALS1, LGALS3, LRP3, LRRC75A, LSM7, LY96, LYPD1, MARCHF2, MCRIP1, MCRIP2, METRN, MGARP, MICOS13, MIF, MISP3, MPG, MRO, MRPL33, MRPL51, MRPL53, MRPL54, MT3, MYBPC1, MYL12A, MYL5, MYL6B, MZT2B, NAA38, NANOS3, NDUFA11, NDUFA12, NDUFA13, NDUFA2, NDUFA3, NDUFB1, NDUFB4, NDUFB7, NDUFB8, NDUFB9, NDUFS6, NENF, NICOL1, NKAIN4, NLGN4Y, NME3, NOP53, NT5C, NUBP2, NUPR1, OAS1, OAZ1, OLFM2, OST4, PAM16, PARD6A, PCDH11Y, PFN1, PGLS, PHPT1, PITPNC1, PKIG, PLA2G5, PLEKHA4, PLN, POLE4, POLR2I, POLR2J, POLR2K, POLR2L, PPM1J, PPP1R14B, PPP1R1B, PSMB10, PSMB8, PTTG1IP, PXDC1, R3HDM4, RABAC1, RAMP1, RARRES2, RERG, REX1BD, RGR, RGS20, RHOC, RLBP1, RNASE6, ROMO1, RPL10A, RPL12, RPL13, RPL13A, RPL18, RPL18A, RPL19, RPL23, RPL24, RPL26, RPL27, RPL27A, RPL28, RPL30, RPL31, RPL32, RPL34, RPL35, RPL35A, RPL36, RPL36AL, RPL37A, RPL38, RPL8, RPL9, RPLP1, RPP25L, RPS10, RPS11, RPS15, RPS15A, RPS16, RPS18, RPS19BP1, RPS2, RPS21, RPS24, RPS25, RPS27, RPS3, RPS4Y1, RPS5, RPS6, RPS7, RPS8, RPS9, RRAD, S100A11, S100A6, S100A8, SCAND1, SDC2, SDHD, SEC11C, SEC31B, SELENOH, SELENOM, SELENOW, SERF2, SERPINH1, SIGIRR, SLC25A33, SLC27A5, SLC40A1, SMARCD3, SMDT1, SNORC, SNTA1, SPMIP6, SPX, SRGN, SRI, ST6GALNAC6, TATDN1, TEN1, TFPT, TGFB1, TIMM8B, TMA7, TMCO1, TMEM134, TMEM160, TMEM219, TMSB4Y, TNFSF12-TNFSF13, TNFSF13, TNNI3, TPGS1, TPT1, TRAPPC5, TRAPPC6A, TRIR, TSLIG3C, TSPO, TST, TTC9B, TUBB2B, TYROBP, UBE2M, UBL5, UQCC3, UQCR11, UQCRQ, USE1, USP9Y, VAMP5, VAMP8, VIP, WBP1, YBX1, YJEFN3, ZFY, ZNF428, ZNF771, ZNF90, ZNHIT1

Column: srep21181-s6.xls-Male_biased-Unnamed_36
Caption: Supplementary Dataset 5
Genes (437): ABHD17A, ACAA2, ACBD7, ADHFE1, ADI1, ADORA2B, AGTRAP, AHCYL1, AKR1C3, AKR7A2, ALAS2, ALDH1A1, ALDH1L1, ALDH4A1, ALDH6A1, ALDOC, ALKBH7, ANTXR1, APCDD1, APLNR, APOC1, APPL2, AQP1, AQP4, ARID5A, ARL6IP4, AS3MT, ASCL1, ASPDH, ASRGL1, ATP5MF, B2M, BAG3, BATF2, BBOX1, BCAN, BCAS1, BEST1, BST2, BTBD17, C12orf57, C18orf32, C19orf53, C1QL1, C1orf122, C1orf54, CACNG4, CAPG, CASTOR1, CBR3, CCDC85B, CCL2, CDK2AP1, CENPX, CHI3L1, CHKB, CHLSN, CHPT1, CLC, CLIC1, CLMB, CLU, CNN3, CNTFR, COPS9, COTL1, COX20, COX6A1, COX7A1, CRYL1, CSRP2, CST3, CTNNAL1, CXCL10, CXCL14, CXCL16, CYBA, DCN, DCXR, DDX3Y, DECR1, DEFA3, DEFA4, DEPP1, DERA, DGCR6, DHRS3, DLL3, DNAJC4, DPM3, DRAP1, DTX3L, DUSP23, ECI1, EEF1AKMT1, EEF1G, EFEMP1, EIF1AY, ELOB, EML3, EMP3, EMX2, ENHO, ENTREP1, EPHX1, ETFRF1, ETNPPL, FABP7, FADS2, FAM107A, FAU, FCGRT, FIBIN, FOXO4, FRA10AC1, FTH1, FTL, FXYD3, G0S2, GADD45GIP1, GCDH, GFAP, GGTA1, GINM1, GJA1, GJB6, GMNN, GMPR, GNA12, GNG5, GNG5B, GNG8, GPR137B, GPR39, GPX1, GRAMD1C, GRAMD2B, GSTM2, GSTP1, GTF3C6, GUK1, H1-2, HADHB, HAMP, HAPLN2, HBA1, HBB, HCST, HDDC2, HEBP2, HEPN1, HES4, HES6, HLA-A, HLA-B, HLA-C, HMGN3, HOPX, HSDL2, HSPA1A, HSPB1, HTRA1, HVCN1, ID1, ID3, ID4, IFI27L2, IFI30, IFI35, IFI44, IFI6, IFITM1, IFITM2, IFITM3, IGFLR1, IL17RB, IL17RC, IL33, IMPA2, IQCK, IRAG1, IRF9, ISOC2, ITGB4, KDM5D, KLF2, KLRC2, KRT10, LDHD, LFNG, LGALS3, LGI4, LHPP, LIX1, LMOD1, LOC730098, LSM7, LTF, LYPD1, LYZ, MARCHF2, MBP, MCRIP1, MCRIP2, METRN, MGST1, MISP3, MOSPD3, MRO, MRPL53, MRPL54, MT1E, MT1F, MT2A, MT3, MYBPC1, NANOS3, NDRG2, NDUFB7, NDUFS6, NKAIN4, NLGN4Y, NMB, NME3, NME4, NQO1, NT5C, NTSR2, NUBP2, NUPR1, NWD1, OAF, OAS3, ORAI3, OST4, PAQR6, PARP9, PAXX, PBXIP1, PCDH11Y, PET100, PFDN5, PGLS, PHPT1, PHYHD1, PIPOX, PITPNC1, PLA2G5, PLAAT4, PLAC9, PLCD1, PLCD3, PLEKHA4, PLIN5, PLP2, PLSCR3, PLSCR4, PNP, POLR2J, POLR2L, PON2, PPDPF, PPP1R15A, PPP1R1B, PPP1R35, PRDX6, PRSS35, PRXL2A, PSENEN, PSMB10, PSMB8, PSMB9, PTH1R, PTTG1IP, PXDC1, RAB13, RAB31, RAB34, RAMP1, RASSF4, RERG, RFLNB, RFX4, RFXANK, RGCC, RGL2, RGR, RGS20, RHOBTB3, RHOC, RIDA, RLBP1, RMDN1, ROM1, ROMO1, RPL10A, RPL12, RPL13, RPL14, RPL18, RPL18A, RPL19, RPL23, RPL24, RPL27, RPL27A, RPL28, RPL29, RPL32, RPL35, RPL35A, RPL36, RPL36AL, RPL37, RPL37A, RPL8, RPL9, RPLP1, RPLP2, RPS10, RPS11, RPS12, RPS13, RPS14, RPS15, RPS16, RPS18, RPS19, RPS19BP1, RPS2, RPS21, RPS27, RPS29, RPS3, RPS3A, RPS4Y1, RPS5, RPS6, RPS8, RPS9, RRAD, S100A11, S100A12, S100A16, S100A6, S100A8, S100A9, S100B, SAT1, SCRG1, SDC2, SDS, SELENOM, SELENOW, SERF2, SERPINA3, SERPING1, SHD, SIGIRR, SKA2, SLC15A2, SLC16A9, SLC18B1, SLC1A3, SLC25A18, SLC25A33, SLC44A3, SLC4A4, SLPI, SMARCD3, SMOC1, SMOX, SNORC, SNTA1, SORBS3, SOX2, SPX, SRGN, SRI, ST6GALNAC6, STOM, SULT1C4, SYCE1L, SYNJ2BP-COX16, TAGLN, TAP1, TAX1BP3, TFPT, TGFB1, TGFB3, THBS4, TIMM13, TIMP1, TIMP4, TLCD1, TMA7, TMEM219, TMEM256, TMEM54, TMPRSS5, TMSB4Y, TMT1A, TNFSF12, TNFSF12-TNFSF13, TNFSF13, TP53I13, TP53INP2, TPD52L1, TPM2, TPT1, TSC22D4, TSPAN6, TST, TSTD1, TUBB2B, UBE2L6, UBL5, UBTD1, UQCC2, USE1, USF2, USP9Y, UTY, VAMP5, VASP, VEGFB, VSIR, WBP1, XAF1, YBEY, YBX1, ZCCHC24, ZFY, ZNF358, ZNF385A, ZNF688, ZNF90

Column: srep21181-s6.xls-Male_biased-Unnamed_40
Caption: Supplementary Dataset 5
Genes (605): A1BG, ABHD14A-ACY1, ABHD17A, ACAA2, ACADS, ACOT1, ACSF2, ACY1, ADORA2B, AFMID, AGTRAP, AKR1C3, AKR7A2, ALDH1A1, ALDH1L1, ALDH4A1, ALKBH7, ANAPC11, ANGPTL4, ANKRD9, ANTKMT, APCDD1, APOC1, APOC2, APOE, APRT, AQP1, ARID5A, ARL6IP4, ASPDH, ASPSCR1, ATP5F1D, ATP5MF, ATP5MF-PTCD1, ATP6V0E1, ATRAID, AUP1, AURKAIP1, B2M, BAD, BAG3, BANF1, BATF2, BBLN, BBOX1, BCL7C, BEST1, BLOC1S1, BLVRB, BOLA1, BRICD5, BST2, BUD31, C12orf57, C19orf25, C19orf53, C1QL1, C1QTNF4, C1orf122, C1orf54, C2CD4B, CAPG, CAPS, CARD19, CASTOR1, CAVIN3, CBR1, CBR3, CCDC107, CCDC13, CCDC142, CCDC167, CCDC24, CCDC85B, CD320, CD74, CDC42EP5, CDK2AP2, CDK3, CDK4, CEBPD, CENPT, CENPX, CHCHD10, CHCHD5, CHI3L1, CHI3L2, CHKB, CHLSN, CHMP6, CIAO2B, CIB1, CIMAP1B, CKMT2, CLDN10, CLDN5, CLEC11A, CLEC2B, CLIC1, CLMB, CLU, CMC4, CNN2, CNN3, COMT, COPE, COPS9, COPZ2, COX4I1, COX5B, COX6A1, COX6A2, COX7A1, CRYAB, CRYL1, CSRP1, CSRP2, CST3, CTXN1, CUEDC2, CXCL14, CYBA, CYP2J2, CYSTM1, DAD1, DBI, DCXR, DDX3Y, DECR1, DEFA3, DEFA4, DEPP1, DERA, DGCR6, DGCR6L, DHRS3, DHX58, DLL3, DNAJC4, DNPH1, DPM3, DPP7, DRAP1, DSE, DYNLT1, ECI1, EEF1G, EFEMP1, EFNA1, EGFL7, EIF1AY, EIF4EBP1, EIF4EBP3, ELANE, ELOB, EMC10, EMC6, EMID1, EMP3, ENHO, ENKD1, EPHX1, ERH, ETHE1, ETNPPL, EVA1B, EXOSC4, FAM107A, FAM181A, FAM181B, FAM229B, FAU, FCER1G, FCGRT, FIS1, FLT3LG, FMC1, FTH1, FTL, FUT5, FZD9, GADD45GIP1, GALK1, GAMT, GARIN5A, GCDH, GGACT, GIPC1, GJA1, GJA4, GJB6, GLI4, GLIPR2, GMFG, GNG11, GNG5, GNG5B, GPR143, GPX4, GSTP1, GUK1, H1-10, H1-2, H2AC25, H2AC6, H2AJ, H2AX, HAGHL, HAPLN2, HAUS4, HBA1, HBB, HCST, HEBP2, HERC5, HES4, HES6, HEXA, HHATL, HIGD2A, HINT2, HLA-A, HLA-B, HLA-DRA, HMGN2, HMOX1, HSCB, HSD17B10, HSD17B8, HSPA1A, HSPA1B, HSPB1, HSPB2, HVCN1, ICAM2, ID3, ID4, IFI27, IFI27L2, IFI30, IFI35, IFI44, IFI44L, IFI6, IFIT3, IFITM1, IFITM2, IFITM3, IGFBP7, IGFLR1, IL17RB, IL17RC, IL32, IMPA2, INO80B, IRF7, IRF9, ISG15, ISOC2, IZUMO4, JOSD2, KDM5D, KLF2, KRT10, KXD1, LAMTOR1, LAMTOR4, LDHD, LGALS1, LGALS3, LIMD2, LKAAEAR1, LOC730098, LSM2, LSM7, LST1, LTF, LYPD1, MACROD1, MAL, MAPKAPK3, MARCHF2, MCRIP1, MCRIP2, MDK, MESP1, METRN, METTL26, MGMT, MICOS13, MIEN1, MIF, MISP3, MOSPD3, MPC1, MPG, MPST, MRPL34, MRPL4, MRPL41, MRPL43, MRPL52, MRPL53, MRPL54, MSRB1, MSX1, MT1E, MT1F, MT1G, MT1X, MT2A, MT3, MTCP1, MTLN, MVB12A, MYBPC1, MYL3, MYL5, MZT2A, MZT2B, NAA38, NANOS3, NDRG2, NDUFA11, NDUFA13, NDUFA2, NDUFA3, NDUFB4, NDUFB7, NDUFB9, NDUFS8, NELFE, NENF, NICOL1, NKAIN4, NLGN4Y, NMB, NME3, NME4, NOL3, NOXA1, NPB, NPC2, NPY, NQO1, NR2C2AP, NRN1L, NT5C, NTSR2, NUBP2, NUDT16L1, NUDT8, NUPR1, OAF, OAS1, OASL, ORAI3, OST4, OXLD1, PAM16, PAMR1, PARP10, PAXX, PCBD1, PCDH11Y, PCSK1N, PDIA2, PEBP4, PEMT, PET100, PEX11G, PEX39, PFN1, PGAM2, PGLS, PHKG1, PHPT1, PIPOX, PLA2G5, PLAAT4, PLAC9, PLCD1, PLEKHF1, PLIN1, PLIN3, PLP2, PLSCR3, PMF1, PNP, POLD4, POLR2F, POLR2I, POLR2J, POLR2L, POMC, PON2, PPDPF, PPM1J, PPP1R14B, PPP1R1B, PPP1R35, PPP4C, PRADC1, PRDX4, PRDX6, PRR7, PSENEN, PSMB10, PSMB8, PSMB9, PSME1, PTDSS2, PTTG1IP, RAB20, RAB32, RAB34, RABAC1, RAMP1, RANGRF, RARRES2, RASL12, REX1BD, RFNG, RFXANK, RGCC, RGL2, RGR, RHBDL1, RHOC, RINL, RLBP1, RNF181, ROMO1, RPL10, RPL10A, RPL12, RPL13, RPL13A, RPL14, RPL18, RPL18A, RPL19, RPL23A, RPL24, RPL27A, RPL28, RPL29, RPL32, RPL35, RPL35A, RPL36, RPL37A, RPL38, RPL7A, RPL8, RPL9, RPLP1, RPLP2, RPP25L, RPS11, RPS12, RPS13, RPS14, RPS15, RPS15A, RPS16, RPS18, RPS19, RPS19BP1, RPS2, RPS20, RPS21, RPS25, RPS27, RPS29, RPS3, RPS4Y1, RPS5, RPS6, RPS7, RPS8, RPS9, RRAD, RRAS, RTP4, S100A1, S100A11, S100A12, S100A13, S100A16, S100A6, S100A8, S100A9, S100B, S100P, S1PR1, SAT1, SCAND1, SCRG1, SDS, SELENOK, SELENOM, SERF2, SERPINA3, SERPINB6, SERPINH1, SFXN4, SHISA4, SHISA8, SIGIRR, SIRT2, SIVA1, SLC25A10, SLC25A33, SMDT1, SMPD2, SNAPIN, SNORC, SNRPB, SNRPD2, SNRPG, SNTA1, SOX3, SRGN, SSNA1, SSR4, TAGLN2, TAP1, TAX1BP3, TIMP1, TIMP4, TLCD1, TMA7, TMBIM1, TMED1, TMEM134, TMEM141, TMEM160, TMEM176A, TMEM179B, TMEM219, TMEM223, TMEM225B, TMEM256, TMPRSS5, TMSB4X, TMSB4Y, TMT1A, TNFSF12, TNFSF12-TNFSF13, TNFSF13, TNNI3, TP53I13, TP53I3, TPD52L1, TPGS1, TPT1, TRAF4, TRAPPC5, TRAPPC6A, TRIM21, TRIR, TSC22D4, TSPO, TST, TTC38, TUBA1C, TUBB2B, TXN2, TYMP, TYROBP, TZMP1, UBA7, UBE2L6, UBE2S, UBL5, UQCC2, UQCC3, UQCR11, UQCRQ, USE1, USF2, USP9Y, UTY, UXT, VAMP5, VASP, VEGFB, VPS72, VSIR, WBP1, WSB1, YBEY, YDJC, YIF1A, YJEFN3, YJU2B, ZFY, ZMAT5, ZNF524, ZNF688, ZNF771, ZNF787, ZNF90, ZNHIT1

Column: srep21181-s4.xls-Male_biased-Unnamed_24
Caption: Supplementary Dataset 3
Genes (347): AASDHPPT, ACAT2, ACOT7, ACTL6B, ACTR10, ACTRT3, AK6, AKR1C1, AKR1C2, ANKRD46, ANXA2, AOAH, AP1AR, AP1S1, ARL4D, ARL6IP1, ARL6IP5, ARMCX1, ASNS, ASS1, ATL1, ATP5F1C, ATP5IF1, ATP5MC3, ATP5MK, ATP5PD, ATP6V0B, ATP6V1G2, ATXN10, B3GALNT1, B4GALT6, BASP1, BCAS2, BCHE, BEND6, BEX1, BEX2, BEX5, BSPRY, BTBD10, BZW2, C1QL4, C1orf52, C1orf53, C2orf80, C8orf76, CABCOCO1, CALM2, CALM3, CAMK2D, CAMK2N1, CCDC85A, CCNB1, CCT2, CD200, CD247, CDC42, CENPW, CEP15, CFAP36, CHGA, CHMP5, CHRNA3, CISD1, CISD2, CLEC2L, CNIH3, CNTN6, COA6, COMMD10, COPS3, COPS4, COX7A2, COX7A2L, COXFA4, CPLX3, CPNE7, CPNE9, CREG1, CRH, CRMP1, CRTAC1, CXADR, DCK, DCUN1D5, DDX3Y, DKK3, DR1, DSTN, DYNC1LI1, EEF1A2, EGFL6, EID1, EID2, EIF1AY, EIF4A2, ELOVL4, ENO2, EPCAM, FABP3, FAM163B, FAM174A, FAM216A, FAM241B, FAM3C, FBXW7, FGF13, FKBP1B, FKBP3, FXYD6-FXYD2, GABRD, GALNT14, GAP43, GDAP1L1, GGH, GHRH, GLRX3, GNG13, GNG2, GNG3, GOT1, GREM2, GUCA1A, GUCY1B1, H2AC25, H2AZ1, HACD1, HEBP2, HINT1, HMGCLL1, HPRT1, HS6ST2, HSPA13, HYAL3, ICAM5, INA, ITFG1, JAZF1, JPT1, KCNF1, KCNIP4, KCP, KDM5D, KHDRBS2, KLHL13, KRT222, KYAT3, LEMD1, LGALS3, LHX9, LIN7B, LMAN1L, LRRC49, LY6H, LYPLA1, MAEL, MAGED2, MAGEH1, MAL2, MAP2K1, MATK, MB21D2, MDH1, ME3, MFSD2B, MGST3, MICU3, MINDY3, MLLT11, MMD, MOAP1, MORF4L2, MRAP2, MRPL1, MRPL15, MRPL3, MRPS23, MTX2, MZT1, NAA20, NANS, NAP1L2, NDFIP1, NDFIP2, NDUFA12, NDUFA5, NDUFAB1, NDUFAF4, NDUFAF5, NDUFB3, NDUFB6, NECAB2, NECAP1, NELL1, NELL2, NFU1, NIPSNAP1, NIPSNAP3A, NLGN4Y, NME1, NNAT, NPPC, NPTN, NPTX2, NREP, NRN1, NSG1, NT5C3B, NTS, OLA1, OLFM3, OTX2, PAK1, PCDH11Y, PCMT1, PCOLCE2, PCP4, PCP4L1, PEX26, PFDN4, PFKP, PFN2, PKIB, PLPPR3, PLPPR5, PNCK, POLR2K, PPP1R14C, PPP3CB, PPP3R1, PRKAR2B, PRL, PRMT6, PTS, RAB2A, RAB33A, RAB3A, RAC3, RAP1GDS1, RARS2, RASGEF1B, RASGRP2, RBP1, RCN2, RFK, RIPPLY2, RIT2, RNF175, RPL39L, RPL9, RPS4Y1, RSL24D1, RWDD2B, SCG5, SCOC, SDHAF4, SDR16C5, SERPINF1, SHOX2, SLA, SLC1A6, SLC25A4, SLC32A1, SLF1, SMIM18, SMPX, SMS, SNCA, SNCG, SNX10, SNX4, SPATA22, SPINT2, SPTSSB, SST, STMN1, STMN2, STX1A, STYK1, SUB1, SUMO3, SYNPR, SYP, TADA1, TAFA1, TAFA2, TAFA4, TAGLN3, TCEAL1, TCEAL7, TCF7L2, THOC7, TIMM17A, TMEFF1, TMEM14A, TMEM163, TMEM183A, TMEM35A, TMEM65, TMEM70, TMSB10, TMSB15A, TMSB4Y, TP53I3, TRMT10C, TRNP1, TRUB1, TSPAN13, TSPAN2, TSTD1, TTC9B, TUBA1A, TUBA1B, TUBA1C, TUBA4A, TUBA8, TUBB, TUBB2A, TUBB3, TUBB4B, TUSC3, TXN, UBE2N, UBE2T, UCHL1, UGCG, UQCRHL, UROS, USP9Y, UTY, VAMP2, VCPKMT, VDAC1, VGF, VMP1, VPS29, VSNL1, VSTM2L, VWC2, WDR54, WNT10B, WNT4, YWHAH, YWHAZ, ZCCHC12, ZFY, ZHX1-C8orf76
